Paper: PMC12687359
Source: Rummagene, which extracts columns of genes from supplementary tables. Genes are given as human symbols even where the study used another organism, and not in the table's order.

Column: pr5c00449_si_005.xlsx-Data_S4A_DIANN_this_study-Unnamed_4
Genes (2010): A2M AADAC AARS1 AATF ABCA13 ABCB1 ABCB10 ABCB4 ABCC3 ABHD12 ABHD2 ABHD4 ABHD5 ABI1 ABI3 ABLIM2 ACACA ACAD11 ACAP1 ACAP2 ACE ACIN1 ACLY ACO1 ACOX3 ACP6 ACRBP ACSL5 ACTR10 ACTR2 ACTR5 ACY1 ADA2 ADAM15 ADAMDEC1 ADAMTSL3 ADAR ADD1 ADD3 ADGRA2 ADGRF5 ADGRL2 ADI1 ADNP ADPRH ADSS2 AEBP1 AFDN AFF4 AFG3L2 AGL AGMO AGXT2 AHCTF1 AHCYL1 AHDC1 AHNAK AHR AHSA1 AIG1 AIP AIRIM AKAP1 AKAP11 AKAP12 AKAP13 AKAP9 AKIRIN2 AKR1D1 AKTIP ALB ALDH8A1 ALG10B ALG12 ALG5 ALPK1 ALS2 AMACR AMBP AMFR AMOT AMOTL1 AMOTL2 ANAPC1 ANAPC2 ANGPTL2 ANK2 ANKEF1 ANKRD22 ANKZF1 ANO2 ANO5 ANPEP AOAH AOC1 AOC3 AP2A1 AP2A2 AP2S1 AP3D1 AP3M1 AP3M2 AP5Z1 APBB1IP APH1A APH1B APOB APOBEC2 APOBEC3F APOC3 APOD APOE AQP3 AQP9 AQR ARAF ARAP3 ARFGAP3 ARHGAP1 ARHGAP17 ARHGAP18 ARHGAP24 ARHGAP29 ARHGAP35 ARHGAP5 ARHGDIB ARHGEF1 ARHGEF10 ARHGEF10L ARHGEF12 ARHGEF2 ARHGEF26 ARHGEF6 ARIH1 ARL14EP ARL2 ARL2BP ARL4A ARL4C ARL6IP5 ARL6IP6 ARMC1 ARMCX1 ARPC3 ARPC4 ASAP1 ASAP2 ASAP3 ASB1 ASCC1 ASH1L ASPA ASPM ATAD1 ATAD2 ATAD2B ATF4 ATG13 ATG3 ATG5 ATM ATP13A1 ATP1B1 ATP1B2 ATP1B3 ATP5MG ATP5MK ATP5PB ATP6V0A1 ATP6V0B ATP6V0D1 ATP6V1A ATP6V1B2 ATP8B1 ATPAF1 ATRN AURKA AVL9 AXIN1 AZGP1 AZIN1 B2M B3GALT4 BAAT BAIAP2 BAIAP2L2 BANK1 BAZ1B BAZ2A BAZ2B BBLN BBS1 BBS4 BBS9 BCAR3 BCAS2 BCAS3 BICD2 BIRC2 BIRC6 BLOC1S2 BLTP1 BLTP2 BLVRA BMP7 BMS1 BNIP3 BRAP BRIX1 BRWD1 BTBD10 BTN3A3 BUB3 BZW1 BZW2 C11orf96 C15orf40 C1D C1GALT1C1 C1QB C1orf115 C1orf162 C2CD5 C3 C5 C8A C8B C9orf72 CACNB1 CACYBP CADPS2 CALD1 CAMTA2 CAND1 CAPN1 CAPN2 CAPN5 CAPN9 CAPRIN1 CARD10 CARNMT1 CASP2 CASZ1 CAV2 CAVIN1 CAVIN2 CCDC138 CCN2 CCND1 CCND2 CCND3 CCNE2 CCPG1 CCRL2 CCT5 CCT8 CD226 CD2AP CD302 CD36 CD52 CD53 CD72 CD9 CDC16 CDC23 CDC25B CDC27 CDC37 CDC42BPB CDC50A CDCA7L CDH5 CDIN1 CDK1 CDON CEBPB CEBPZ CEBPZOS CENPC CENPF CEP104 CEP135 CEP250 CEP41 CEP44 CEP85 CEP85L CEPT1 CERT1 CES2 CETP CFB CFI CFL1 CFLAR CHMP7 CHN2 CHORDC1 CHPF2 CHPT1 CHST14 CIB1 CKAP4 CLASP1 CLCA1 CLCC1 CLNS1A CLOCK CLPB CLPTM1 CLPTM1L CLTC CLU CLUH CMIP CMTM5 CNDP1 CNDP2 CNOT1 CNOT2 CNOT4 CNPPD1 COG1 COG5 COG6 COL12A1 COL14A1 COL6A2 COL6A5 COMMD8 COMT COP1 COPA COPB2 COPS2 COPS4 COPS5 COX4I1 COX7C CPLANE1 CPNE1 CPNE2 CPSF1 CPSF6 CPSF7 CPT1A CPT1C CPVL CR2 CRAMP1 CRAT CREBBP CRK CRNKL1 CROT CRTAC1 CRY2 CRYBG1 CRYL1 CSDE1 CSTF1 CSTF3 CTDNEP1 CTDSPL2 CTH CTNNB1 CTNND1 CTSA CTSW CTTN CUBN CUEDC2 CUL1 CUL4B CUL5 CUL7 CWF19L1 CXCL13 CXorf38 CYBA CYFIP1 CYFIP2 CYGB CYP20A1 CYP27A1 CYP2C19 CYP2C9 CYP2E1 CYP2J2 CYP2S1 CYP2U1 CYP39A1 CYP3A4 CYP3A5 CYP4F2 CYP4V2 CYP51A1 CYTIP DAAM1 DAB2 DAD1 DAP3 DARS1 DAZAP2 DBH DCAF13 DCD DCLRE1A DCLRE1B DCTD DDB1 DDHD2 DDOST DDX1 DDX24 DDX39B DDX47 DDX51 DDX52 DDX60 DDX60L DEGS1 DEK DENND1A DENND1B DENND3 DENND4A DENND4B DEPP1 DES DGKZ DGUOK DHCR24 DHCR7 DHDH DHPS DHX15 DHX29 DHX36 DHX58 DHX8 DHX9 DIAPH1 DIAPH2 DICER1 DKC1 DLG1 DLG2 DLG3 DLG5 DMXL1 DNAJA1 DNAJB1 DNAJC10 DNAJC13 DNAJC15 DNAJC16 DNASE1 DNASE1L1 DNASE1L3 DNMT1 DNMT3A DNTTIP1 DOCK1 DOCK10 DOCK2 DOCK4 DOCK5 DOCK6 DOCK7 DOCK8 DOCK9 DOP1B DPAGT1 DPP4 DPP7 DPT DPY19L1 DPY19L4 DPYD DPYSL2 DRG1 DSC1 DSC2 DSEL DSG2 DSP DST DSTYK DUSP5 DUSP6 DUSP7 DYNC1H1 DYNC1I2 DYRK3 DYSF DZIP3 EARS2 EBPL ECE1 ECI2 ECPAS EDEM1 EDEM3 EEA1 EEF1AKMT2 EEF1G EEF2 EFCAB11 EFEMP1 EFTUD2 EHD1 EHD2 EHD4 EHMT2 EIF2AK1 EIF2AK2 EIF2D EIF2S1 EIF3B EIF3I EIF3K EIF3L EIF4H ELF2 ELF3 ELMOD2 ELOB ELOVL1 ELOVL5 ELOVL7 ELP1 EMC1 EMC2 EML3 ENAH ENC1 ENDOD1 ENO1 ENTPD3 ENTPD4 ENTPD8 EP300 EPAS1 EPB41L2 EPC1 EPM2AIP1 EPRS1 EPS8L2 ERBB3 ERCC5 ERG ERMP1 ESYT2 ETFA ETFB ETNK1 ETS2 EVL EVPL EXOC2 EXOC4 EXOC6 EXOC6B EXOSC1 EXT2 EZR F12 F13A1 F2 F5 F7 F8 F8A1 F9 FABP1 FABP2 FADS2 FADS3 FADS6 FAF1 FAM120A FAM120B FAM178B FAM217B FAM91A1 FANCF FAR1 FAR2 FAT1 FAT4 FAU FBH1 FBXL3 FBXL4 FBXO22 FBXO3 FBXO31 FBXO38 FBXO6 FCN3 FCRLA FDFT1 FDPS FERMT2 FERMT3 FGA FGB FGD2 FGD3 FGF2 FGR FHIP1B FKBP11 FKBP4 FKBP9 FLI1 FLII FLNA FLNB FLT1 FLT4 FLVCR1 FMNL3 FMO5 FN3K FNBP1 FNDC3A FNDC3B FNTA FOLH1 FOXF1 FOXN2 FOXN3 FRG1 FRMD6 FRY FRYL FSCN1 FTL FTSJ1 FZD1 G2E3 G3BP2 GABPB1 GABRP GALC GALK2 GALNT2 GAMT GAPVD1 GAR1 GARRE1 GAS7 GATA2 GATD1 GBA1 GBA2 GBA3 GBE1 GBGT1 GBP1 GBP2 GBP3 GCHFR GDI2 GEMIN4 GFPT1 GFPT2 GGCX GGT5 GHITM GHSR GID4 GIPC1 GIPC3 GJA4 GJA5 GLDN GLTP GMDS GMIP GMPPA GMPR2 GNA11 GNA14 GNA15 GNAI1 GNAI3 GNAS GNAZ GNL1 GNL3L GNPAT GOLGA2 GOLGA7 GOT1 GPAT4 GPN1 GPR65 GPRC5D GPS1 GPT GPX3 GPX7 GRAMD1B GRAP GRAP2 GRB2 GSDMD GSTA4 GSTK1 GSTM1 GTF2F1 GTF3C2 GTF3C4 GTPBP10 GUCY1A1 GUCY1B1 GYG2 GYS1 H6PD HABP2 HACD2 HACD3 HACD4 HAPSTR1 HAT1 HAUS2 HAUS6 HBA1 HCFC1 HCFC2 HDAC1 HDAC11 HDAC2 HEATR5A HEBP1 HECTD2 HECW2 HELZ HELZ2 HERC3 HEXA HHAT HHLA2 HID1 HIF1A HIKESHI HINT1 HLA-A HLA-B HLA-DOB HLA-DPB1 HLA-DRA HLA-DRB3 HLA-E HLA-F HLA-G HLTF HMGCR HMOX1 HMOX2 HNF4A HNRNPA0 HNRNPF HNRNPL HNRNPLL HPS3 HS2ST1 HSD17B11 HSD17B13 HSD17B2 HSD17B6 HSDL1 HSF1 HSP90AA1 HSP90B1 HSPB1 HSPB8 HSPG2 HUWE1 HYCC2 IARS1 IARS2 IBTK ICE2 IDH3G IFI27 IFIH1 IFIT1 IFIT3 IFT122 IFT25 IFT27 IGF2 IGF2BP2 IGF2R IGHMBP2 IGSF8 IL10RA IL16 IL32 IL33 IL34 ILF2 IMMP2L IMP3 INF2 ING4 INO80C INPP4B INPP5B INPP5D INPP5K INTS1 INTS14 INTS9 IPMK IQGAP1 IQGAP2 IRAK1 IRAK3 IREB2 IRF4 IRS2 ISG20 ITCH ITFG1 ITFG2 ITGA2B ITGA7 ITGAV ITGB1BP1 ITGB4 ITIH2 ITM2A ITM2B ITM2C ITPKC ITPR1 ITPR3 ITPRIPL1 IVNS1ABP JAK1 JAK2 JMJD6 JMJD8 JUN KANK2 KANSL3 KAT14 KATNIP KBTBD11 KBTBD2 KBTBD6 KCNG1 KCNJ10 KCNJ15 KCNK10 KCTD12 KCTD20 KCTD9 KDELR2 KDELR3 KDM1B KDM2A KDM4B KHDC4 KHDRBS1 KIAA0513 KIDINS220 KIF13B KIF21A KIF3B KIF3C KIF7 KIFBP KLC1 KLF3 KLHDC3 KLHDC4 KLHDC7B KLHL11 KLHL12 KLHL15 KLHL20 KLHL21 KLHL24 KLHL27 KLHL36 KLHL38 KLHL5 KLHL6 KLHL7 KLRD1 KMO KNG1 KPNA2 KRT1 KRT10 KRT13 KRT14 KRT15 KRT18 KRT19 KRT2 KRT20 KRT5 KRT9 KTN1 KYAT3 L3MBTL3 LACTB LAMA3 LAMC1 LAMTOR5 LAP3 LAPTM5 LARP4 LARS1 LATS1 LATS2 LBR LCMT2 LCT LDB3 LDOC1 LEMD3 LEPR LEPROT LEPROTL1 LGALS3BP LGALS4 LGALS9 LIG1 LIG4 LIMD2 LIPA LITAF LLGL2 LMAN1 LMBR1 LMF2 LMNA LMNB1 LOXL2 LPAR6 LPCAT1 LPXN LRIG2 LRIG3 LRPAP1 LRPPRC LRRC42 LRRC45 LRRC8C LRRFIP2 LRRK2 LTAP1 LTBP3 LTBR LTN1 LUM LXN LYL1 LZTR1 LZTS1 MACF1 MACO1 MAFB MAGEF1 MAGT1 MAK16 MAN2A1 MAN2B2 MAP3K1 MAP3K14 MAP3K3 MAP3K6 MAP4K4 MAP7D3 MAPKBP1 MARCHF1 MARCHF5 MARCHF6 MARCHF7 MARS1 MASP2 MAST3 MAST4 MAT2A MATCAP1 MAU2 MAVS MBLAC2 MBTD1 MBTPS2 MCC MCF2L MCL1 MCM6 MCMBP MCRS1 MDH2 MED13L MED15 MED16 MED18 MED20 MED26 MEOX1 METTL14 METTL16 METTL3 MFN2 MGME1 MGP MGST1 MIA3 MID1IP1 MIER1 MIMS2 MIS12 MKLN1 MLEC MLH1 MLPH MMD MMP2 MMRN1 MOB1A MOB1B MOB3A MOCOS MORN1 MOV10 MPC1 MPDZ MPP1 MRC1 MRFAP1 MROH1 MRPL28 MRPL38 MRPL43 MRPS28 MRPS30 MRPS5 MSC MSH2 MSH3 MSMO1 MT-CO3 MT-ND1 MTCH1 MTCH2 MTCL2 MTHFD1L MTHFR MTM1 MTMR1 MTMR12 MTMR3 MTMR6 MTNAP1 MTOR MTREX MTUS1 MTX1 MVP MX1 MX2 MYADM MYCBP MYH9 MYL6 MYLIP MYO1A MYO1B MYO1C MYO1D MYO1E MYO1F MYO5A MYO6 MYO9A MYO9B MYOM1 MYORG MYRIP MYSM1 N4BP2 N4BP2L2 NAF1 NAIP NAPA NBAS NBPF1 NCAPH2 NCEH1 NCKAP1 NCKAP1L NCOA7 NCSTN NDC1 NDN NDUFA12 NDUFB3 NDUFB6 NDUFB7 NDUFC2 NEB NEDD9 NEK4 NEK6 NEK9 NEMF NET1 NEXN NF1 NFAM1 NFATC1 NFE2 NFE2L1 NFE2L2 NFKBIA NFRKB NFYB NGLY1 NHERF2 NIBAN1 NIBAN2 NID2 NIPBL NIPSNAP3A NIPSNAP3B NISCH NKAIN4 NKG7 NKIRAS1 NLN NLRP6 NMD3 NMRAL1 NMT1 NMUR1 NNMT NOD2 NOL9 NONO NOP58 NOS3 NOSTRIN NPC1L1 NPC2 NPL NPRL2 NR2C2 NR3C1 NRAP NRDC NRDE2 NREP NRM NRROS NSUN3 NSUN4 NT5C3A NTPCR NUCLEOLIN NUDT12 NUDT21 NUDT9 NUF2 NUP107 NUP155 NUP160 NUP188 NUP210 NUP214 NUP85 NUP98 OAS2 OGA OGFOD1 OGFR OGG1 OGT OLFML1 OPA1 OPN3 OPN5 OR51E1 ORAI3 ORC2 ORC3 ORC5 ORMDL2 OSBPL11 OSBPL1A OSBPL2 OSGIN2 OSTF1 OTUD5 OVOL1 P3H4 P4HA3 PA2G4 PACS1 PACS2 PACSIN2 PADI2 PAFAH1B2 PAH PAICS PAIP1 PAN2 PAPSS1 PAPSS2 PAQR7 PAQR8 PARD3B PARN PARP11 PARP12 PARP14 PARP15 PARP3 PARP4 PARP8 PATL1 PBK PC PCBD1 PCDHGA12 PCED1B PCF11 PCK1 PCLO PCM1 PCMT1 PCNX1 PCYOX1 PDCD6 PDCD6IP PDCL3 PDGFRB PDIA3 PDK2 PDK3 PDPK1 PDRG1 PDS5A PDS5B PDZD2 PEA15 PELP1 PET100 PEX5 PFDN2 PGAP6 PGBD3 PGLYRP1 PGM5 PHACTR2 PHF10 PI4KA PIAS1 PIAS2 PIAS3 PICK1 PIEZO1 PIGC PIGK PIGS PIGT PIGU PIGV PIK3C2A PIK3C2B PIK3C3 PIK3CD PIK3R4 PIP PIP4K2A PITHD1 PITPNC1 PKD1L1 PKD2 PLA2G15 PLA2G4C PLAA PLB1 PLCG2 PLCL2 PLD3 PLEC PLEK PLEKHG4 PLIN2 PLK2 PLOD1 PLOD2 PLS3 PLXNA3 PLXNA4 PLXNB2 PLXND1 PMF1 PMPCA PNISR PNP POFUT2 POGZ POLA1 POLD1 POLD3 POLE POLK POLR1A POLR2A POLR2B POLR2C POLR2E POLR2L POLR3B POLR3C POP7 POR PPARA PPARD PPIE PPIL2 PPL PPP1CB PPP1R13L PPP1R21 PPP2CB PPP2R2A PPP2R5B PPP2R5C PPP3CA PPP4C PPP4R3B PPP5C PRDM4 PREX1 PREX2 PRKAG2 PRKCH PRKDC PRKG1 PROS1 PRPF31 PRPF6 PRPF8 PRPSAP1 PRR35 PRRC2C PSD3 PSEN1 PSEN2 PSMB2 PSMB6 PSMB7 PSMC2 PSMC4 PSMC5 PSMC6 PSMD13 PSMD2 PSMD6 PSMD8 PSME1 PSME2 PTBP3 PTGDR2 PTGIS PTGR3 PTK2B PTK7 PTPMT1 PTPN22 PTPN23 PTPN6 PTPN7 PTPRC PTPRE PTPRK PUM1 PUM2 PWP1 PXK PYGL R3HCC1L R3HDM4 RAB21 RAB7A RAD17 RAD50 RAG2 RAI14 RALGAPA2 RALGAPB RALGPS1 RALGPS2 RAPGEF1 RAPGEF5 RAPGEF6 RARS1 RASA3 RASGEF1B RASGRF1 RASGRF2 RASGRP1 RASGRP3 RASL12 RB1 RB1CC1 RBBP7 RBL2 RBM43 RBP7 RBPJ RCBTB2 RCN1 RCOR1 RENBP RER1 RERE RETREG3 RFC2 RFTN1 RFX2 RHBDD1 RHOBTB1 RHOBTB3 RHPN2 RIGI RIOK1 RIOK3 RIPOR2 RLF RMC1 RMDN2 RNASEH2C RNF111 RNF14 RNF145 RNF180 RNF213 RNF216 RNF40 RO60 ROBO4 ROCK2 RPIA RPL10A RPL15 RPL18 RPL19 RPL24 RPL27 RPL7 RPL9 RPN1 RPN2 RPP21 RPP30 RPRD2 RPS21 RPS29 RPS6KA3 RPUSD2 RRBP1 RRM1 RRN3 RRP8 RSAD2 RSBN1 RSRP1 RSU1 RTRAF RUSC2 RWDD1 RWDD3 S100A16 S100A6 S100A8 SAAL1 SAE1 SAMD8 SAMD9 SAMD9L SAMHD1 SAP18 SARDH SARNP SARS1 SASH1 SATB1 SAV1 SBF2 SC5D SCAMP1 SCAP SCD SCLT1 SCNM1 SCNN1A SDAD1 SDF4 SDS SEC14L1 SEC23B SEC23IP SEC24D SEC31A SEC61A1 SEC63 SEL1L SEL1L3 SELENOK SELENON SERINC3 SERPINB10 SERPINF2 SERPINH1 SESTD1 SETD3 SETX SF3A1 SF3A3 SF3B1 SF3B2 SF3B3 SF3B5 SF3B6 SFMBT2 SGCE SGSM2 SH2D3C SH3BP2 SH3BP4 SH3KBP1 SHANK3 SHC1 SHKBP1 SHOC2 SHPK SHPRH SHQ1 SI SIAE SIGLEC1 SIK2 SIN3A SIN3B SINHCAF SIPA1L3 SKIC8 SLA SLC12A6 SLC13A1 SLC17A5 SLC1A5 SLC23A1 SLC23A2 SLC25A11 SLC25A3 SLC25A30 SLC25A32 SLC27A1 SLC27A2 SLC28A1 SLC28A2 SLC29A3 SLC30A6 SLC30A7 SLC35A5 SLC35C1 SLC35D4 SLC35E1 SLC35F5 SLC35H1 SLC36A1 SLC38A12 SLC38A6 SLC38A9 SLC39A9 SLC41A2 SLC44A2 SLC46A1 SLC4A1 SLC4A7 SLC68A1 SLC6A19 SLC6A6 SLC71A1 SLC71A2 SLC7A2 SLCO2B1 SLF2 SMAD1 SMAD4 SMARCAD1 SMARCB1 SMARCE1 SMC3 SMC4 SMCO4 SMG1 SMG6 SMPD4 SMPDL3A SMS SMU1 SNAPC1 SNRK SNRNP200 SNRNP25 SNRNP40 SNTB1 SNTB2 SNU13 SNX1 SNX14 SNX18 SNX19 SNX2 SNX29 SNX30 SNX4 SNX5 SNX7 SOAT2 SON SORL1 SP100 SP140L SPAG17 SPAST SPATC1L SPCS1 SPCS2 SPEN SPG11 SPG21 SPNS3 SPP2 SPRED1 SPRED2 SPTAN1 SPTBN1 SPTBN2 SPTLC1 SPTLC2 SRBD1 SRC SREBF1 SREBF2 SRP68 SRPK1 SRRT SSR4 SSRP1 ST3GAL1 ST3GAL2 ST6GAL1 ST7 STAB1 STAG1 STAG2 STAM STARD7 STAT1 STAT2 STAT3 STAT6 STING1 STK17A STK24 STOM STOML2 STRIP1 STRIP2 STRN STRN3 STT3B STX18 STXBP1 STXBP2 STYXL1 SUCO SUFU SUGP1 SULT1A2 SULT2A1 SUMF1 SUMO2 SUN2 SUPT16H SUPT5H SUPT6H SUPV3L1 SURF4 SVIL SYF2 SYK SYMPK SYNCRIP SYNE1 SYNE2 SYNGR2 SYNPO SYNPO2 TAB1 TAF1B TAF6L TARS1 TATDN1 TBC1D1 TBC1D13 TBK1 TBKBP1 TBX2 TCAIM TCF21 TCF25 TCF4 TCP11L2 TDG TDO2 TDP2 TDRD7 TECR TENM4 TENT2 TENT4A TENT4B TENT5A TEP1 TERF1 TES TFIP11 TGFB3 THAP12 THOC2 THOP1 TIA1 TIAL1 TIE1 TIPARP TIPRL TJP1 TK2 TKT TLN1 TLR10 TLR2 TLR3 TM4SF1 TM9SF3 TMBIM1 TMBIM4 TMBIM6 TMC4 TMC8 TMCC3 TMEM116 TMEM141 TMEM161A TMEM175 TMEM181 TMEM184B TMEM209 TMEM35B TMEM41B TMEM50A TMEM50B TMEM59 TMEM69 TMEM70 TMPRSS15 TMTC3 TMX2 TMX3 TNC TNFAIP2 TNFSF10 TNNT3 TNPO1 TNS1 TNS2 TNXB TOB1 TOMM70 TONSL TOP1 TOP3B TOP6BL TP53 TPCN1 TPP2 TPT1 TRABD TRAM1 TRANK1 TRAPPC1 TRAPPC10 TRAPPC12 TRAPPC6A TRIM22 TRIM24 TRIM25 TRIM26 TRIM27 TRIM34 TRIM6 TRIOBP TRIP10 TRIP11 TRIP12 TRMT6 TRPC4AP TRPM4 TRRAP TSEN34 TSG101 TTC13 TTC27 TTC28 TTC31 TTI1 TTI2 TTL TTLL12 TTN TUBA4A TUBB6 TUBGCP2 TUBGCP4 TUBGCP6 TUFM TULP4 TUSC3 TUT4 TUT7 TWSG1 TXLNA TXLNB TXNDC16 TXNIP TXNL4B TYK2 U2AF2 UACA UBA1 UBA6 UBA7 UBE2L6 UBE2O UBE2Z UBE3A UBE3C UBE4B UBR2 UBR4 UBR5 UBR7 UBXN6 UBXN7 UEVLD UFL1 UGCG UGGT2 UGT2A3 UHMK1 ULK2 UNC119 UNC119B UNC13B UNC13D UNC93B1 UPF1 UPF2 URB1 URB2 URGCP USO1 USP16 USP19 USP20 USP24 USP32 USP34 USP39 USP40 USP47 USP48 USP7 USP8 UTP18 UTP20 UTP25 VAC14 VASP VCAN VCPIP1 VGLL2 VIM VIRMA VPS13C VPS13D VPS26A VPS26B VPS26C VPS37B VPS39 VPS41 VPS45 VPS4A VPS4B VPS51 VPS8 VTN VWF WAS WASHC4 WASHC5 WBP2 WDFY4 WDR1 WDR11 WDR18 WDR24 WDR3 WDR33 WDR35 WDR36 WDR48 WDR7 WDR75 WDR82 WEE1 WFS1 XDH XIRP2 XPO1 XRCC1 XRCC5 XRCC6 XRN1 YARS1 YIPF1 YME1L1 YPEL3 YPEL5 YTHDF1 YWHAH YWHAQ ZAP70 ZBED6 ZBTB11 ZBTB38 ZBTB4 ZBTB47 ZC2HC1A ZC3HAV1 ZCCHC14 ZEB2 ZER1 ZFAT ZFP36L1 ZFYVE16 ZMIZ2 ZMYM4 ZMYND11 ZNF107 ZNF175 ZNF195 ZNF24 ZNF267 ZNF281 ZNF287 ZNF292 ZNF317 ZNF318 ZNF32 ZNF394 ZNF430 ZNF432 ZNF45 ZNF486 ZNF506 ZNF570 ZNF583 ZNF592 ZNF598 ZNF638 ZNF675 ZNF697 ZNF71 ZNF785 ZNFX1 ZSCAN25 ZWILCH ZYX
